Gene lists read by software from the paper's tables and supplementary files (Rummagene). Names were converted to human gene symbols, whatever the organism studied; row order is not kept.

Genes (6): STXBP5L TRPM5 AQP2 TLR4 AZIN1 AP3S2
Column: 43141_2021_Article_266.nxml--Genes
Caption: Up to date, no study delineate-specific predictive biomarkers of HCV recurrence in post-transplant patients [**1**]  General details on the 7 candidate SNPs in the CRS scoreAZIN1TLR4TRPM5AP3S2DESGS1STXBP5LAQP2

Paper: PMC8581076
